Paper: PMC8560912 (part 4 of 5)
Source: Rummagene, which extracts columns of genes from supplementary tables. Genes are given as human symbols even where the study used another organism, and not in the table's order.

Column: 41467_2021_26502_MOESM7_ESM.xlsx-J-TNBC_Amp-GeneSymbol
Caption: frequent (95%mutated/CNA) and distributed among all subtypes, while activating PIK3CA and ERBB2 mutations were enriched5,6,2**4**  Supplementary Data 4
Genes (1059): FBXO11, MZT2B, BMAL2, SIX2, PTCRA, ID4, ZNF638, PDIA6, PXT1, YWHAQ, VWA3B, RMND5A, AGT, RPS7, AURKA, SUPT3H, EGFR, TMSB10, FRS3, APOBEC2, YIPF3, CTNNA2, GFRAL, PI16, GPAT2, IL2RA, FAM209B, PCK1, GGPS1, OMP, NDUFC2, FSHR, SRSF3, C19orf12, NMS, LRRTM1, DCTN1, OVCH1, M1AP, SRGAP3, CALM2, TRERF1, OPN3, REV1, BYSL, ODC1, F7, PFKFB3, TFAP2B, GOLT1B, ECT2, COL4A2, EFEMP1, FOXP4, MLANA, DEFB114, ANXA9, TTC31, TGFBRAP1, UCN3, VOPP1, BHLHE40, TARBP1, SPMAP2L, CUL9, TRABD2A, OR2C3, KCNK1, LRRTM4, RSPH9, IL36B, COLEC11, HNRNPU, MRPS10, FGFR2, LRRC1, ACER3, ATP11A, NLRP3, DEMA1, SOX11, CDKN1A, TMEM182, IL1A, MYEOV, PPAT, IL1R2, ADAM17, KIT, LMAN2L, ADPRHL1, CHMP3, PHC3, RPL31, PROZ, OR2G2, DCUN1D2, CRIP3, FOXD4L1, GSTA5, MTNAP1, APH1A, CUL7, WNK3, TBCE, TREML1, MSH2, HRH3, FER1L5, HTRA2, PI4KB, CUL4A, GAS6, IL33R, H3-5, BNIPL, GCSAML, TTC23, SLC35B2, EDN3, MCF2L, AFF3, ANKH, MANSC4, PPFIA1, CD2AP, GUCA1A, OR2B11, REG3A, LBX2, ACTR1B, GLI2, ACTG2, KLHL42, CTCFL, PEX13, RAE1, TFAP2D, OARD1, ANP32E, CMAS, OR4F15, C2orf81, BMP7, VMA22, SLCO1B1, DNAH8, MC3R, TMEM17, GCNT7, CCND1, APLF, POLH, ID2, CAPG, RAB6C, CNNM3, RETSAT, PGPEP1L, USP49, HS6ST1, SPMIP3, GHSR, PROKR1, NCK2, ENPP4, SPACA7, TNFSF10, FBXO41, MCM3, CRBN, SPATS1, AK3, RNF144B, VEGFA, KLHL31, ARHGEF7, RGPD2, LONRF2, TOMM6, TMEM177, MOGS, MERTK, TMOD4, ARNT, FAM161A, GDPD4, VPS72, HMGCLL1, TOMM20, KCNK12, NFKBIE, CRIPT, INSL6, MPHOSPH10, C1orf54, MCFD2, SEMA4C, GDI2, IL18RAP, SLC5A7, DEFB112, CHSY1, TREML2, IPO8, MXD1, ELOVL5, FBLN7, LYG1, MSH6, MLLT11, PTPRD, TRNT1, RSAD2, EXO1, KCNK5, TTC13, TRIB2, SPINK2, RAB22A, FAR2, RASA3, SULT1C2, RCL1, GPR75, SLC22A7, GPR137B, MAT2A, PEX39, PSD4, C2CD5, ASPRV1, NAALADL2, RALB, ITGB1BP1, NCEH1, BRD4, CIMIP5, CHIC2, MED21, MAD2L1BP, ZNF669, REST, UXS1, TMEM185B, PAPOLG, ETNK1, CERS2, SLCO1B3, GSTA4, KCNV2, DQX1, CD8A, SCTR, REEP1, CDC42SE1, IL15RA, SPMIP9, MEF2A, CNNM4, SYNM, GAB2, CCDC74B, IAH1, NPEPL1, SNRNP27, ENSA, MAP4K4, RGPD1, SMARCA2, PPIL1, SUMF1, SPRTN, SEMA4F, DNAH6, AKT3, OR4F6, MYCN, USP34, ZNF687, MARCO, DRC5, VAPB, TACR1, LRRC28, C1QL2, ATP4B, TSN, B3GNT6, CLOCK, CNOT11, TAF8, CFC1, CHST10, COG1, GSTA2, RNF149, XPO1, IL36G, TMTC1, NOTO, TMEM63B, POLR2B, FHL2, MRPL53, CILK1, CAV3, TIA1, SPRED2, IL1RN, PLD1, REG3G, ERGIC2, MLIP, ROCK2, MTG2, NRXN1, ARL8B, ZC3H8, RTKN, COX20, LYSMD4, GNMT, AMN1, SEC62, NELFCD, CCDC167, COA6, TBC1D8, RGPD5, XPO5, CKAP2L, B3GNT2, TRIM67, SMYD5, SULT1C3, ARID4B, CLIC5, HK2, SOX4, IL5RA, SLCO1A2, BIN1, LHCGR, KMO, CARS2, PTK7, CCDC138, SFTPB, UGGT1, MAP3K2, GFPT1, BMP10, DCDC2C, SLC2A2, OR6F1, ABCC10, ASB13, CNGA3, TMEM87B, CIMIP6, ECM1, CCDC88A, SNRPG, UNC5CL, LNX1, CAPN5, WDPCP, TMEM150A, KRCC1, EXOC6B, KRAS, GKN2, ACTR3, SRF, PCSK6, COA5, SLC25A27, MTHFD2, PRICKLE4, SSUH2, C12orf71, TUBA3E, GREB1, KCNF1, STK38L, DDX11, RCAN2, COMMD1, SS18L1, C2orf15, EN1, CDKAL1, MPDZ, MTCH1, PMEPA1, ERCC3, CAMKMT, CTSZ, CLNS1A, KDM4C, BRD10, ZNF831, NT5DC4, SLC20A1, PPP1R21, MGAT4A, LYST, JAK2, TRIO, ANKRD36C, LRFN2, IGF1R, EHF, GCLC, CDC37L1, MCEE, RANBP2, BTBD9, MED20, SANBR, ADAMTS17, C6orf132, GPR17, RNF8, CPNE5, PEX6, DPP10, DNAAF10, GYS2, IRS2, CENPQ, PCID2, C2orf42, CHML, MYB, CER1, CDH4, GLO1, ZDHHC21, SMYD1, STON1, CLHC1, INHBB, SPATA16, LANCL2, EGR4, ARV1, PAIP2B, TTC7A, NET1, CPSF4L, LPIN1, DEFB113, IL1R1, ARL9, FAM178B, KIF6, URI1, LIMS1, CCDC142, REL, POLR1B, TLX2, KLHDC3, CRISP2, TASOR2, IL17A, GLP1R, PAQR8, SPR, KCNJ8, GLYATL3, AEBP2, TINAG, NPAS2, SSPN, PTHLH, IMP4, RANBP6, KDR, TMEM151B, TARS3, OR2G3, CDH26, TFAP2C, RGS7, SETDB1, CBLN4, AFTPH, FGF19, TRAM2, ZNG1B, PAK1, PLEKHO1, RPS27A, CAPN11, GRTP1, MEP1A, KLF11, FHL3, TSPO2, MTIF2, HSP90AB1, PKHD1, CTSS, SKIL, GRM7, ANKRD39, MDGA1, TMEM18, ANXA4, EGLN1, RAD18, CNRIP1, REG1A, INSIG2, REG1B, PPP1R3D, HEATR1, EIF5B, CYP27C1, GSTA3, ST8SIA1, EVA1A, DDX18, PLGLB1, CSTF1, COL4A1, KIDINS220, RASSF8, DNAH5, SMPD4, TCF7L1, CD207, BCAT1, SCNM1, SNRPA1, UGP2, STK38, CD274, FIGLA, IWS1, GPR45, PRPF3, NOA1, EIF2AK3, AAK1, KCTD21, SAP130, PRL, LRRK1, ECRG4, STEAP3, VPS54, RUNX2, KANSL3, ANO1, CDC42EP4, CYP39A1, GALNT2, PLA2G7, AKR1C4, POLR1C, PAICS, RNF144A, ANKRD36B, FGF3, PNO1, CHRM3, RBM38, CPSF3, ACTRT3, GMCL1, SLC66A3, ALDH1A3, TARS2, CAPN9, E2F6, RNASEH1, IL36RN, LIPT1, KIF26B, VAMP5, SLC1A4, SYCP2, SERTAD2, INPP5B, OR14A2, ANKRD36, OXTR, SOX5, WDR54, PYROXD1, RFX8, LRATD1, EPAS1, SIX3, TMEM247, C1D, WBP1, ADD2, SDCCAG8, F10, FOXN2, NID1, CRISP1, LOXL3, PGK2, SPO11, TMEM212, INO80B, TMEM37, FBXO48, ERC1, KCNIP3, DMRT1, MRPS18A, GRK1, SLC9A2, NPHP1, ACTR2, RECQL, CCNE1, ANAPC1, ZNF318, EPCAM, TSPAN11, PLEKHA5, PELI1, TDRD6, VSTM2B, SLC7A14, TM7SF3, CYS1, RRP36, TREM2, SFXN5, GKN1, ZP4, GSTA1, AMER3, ZNF496, MECOM, TUBGCP3, GNLY, PCGF1, LAMP1, SLC4A5, SIPA1L2, GNPAT, PIM1, MYO7B, SOCS5, GCC2, NBAS, TFEB, ADI1, EHBP1, LRRC31, TAF4, FGD2, ST3GAL5, CCDC85A, FREM1, ALLC, MDFI, MIMS2, NOL10, CEP135, UBR2, ZNF124, SPATA6L, CCDC93, TUBAL3, SLCO1C1, CNPY3, RLN1, ARHGAP25, RGPD4, ETV6, PLEKHF1, RNF181, DUSP11, EPB41L5, MRPL30, PRPH2, ENPP5, PTPN4, MYT1L, LRRN1, GCFC2, TNFRSF21, DDX1, KCNK17, NCR2, RPL22L1, MEIS1, EDARADD, CRISP3, C2orf76, TREML4, ADAMTSL4, PGBD5, POTEJ, TTC39B, MRPS21, TIMCC, GOLPH3L, ANKRD66, CFC1B, USP35, PREPL, MRPS9, SRP72, SUCLG1, CCT4, FNDC3B, ITPR2, FH, MOCS1, GYPC, PLD5, LGALS8, TREM1, ZAP70, NEURL3, ZBP1, ANKRD23, DGUOK, TIPE2, HCRTR2, PUS10, PAX8, HPCAL1, TMEM255B, NFYA, TJAP1, SPTBN1, CLEC4F, PNPT1, ATOH8, USP39, IL36R, NTSR2, VAX2, KCNK16, CCT7, NOTCH3, C1orf198, THRSP, PSME4, RASL11B, POLR1A, ACTN2, FAM217B, EML6, GREM2, CTSK, DEFB110, SCFD2, DLK2, CD8B, CDC5L, GNAS, PHACTR3, PROC, MRPS35, TMEM165, RBM34, VRK2, NFIB, GPR160, BHLHE41, CCND3, PPP3R1, FAM120C, LRRC73, RLN2, ZNF670, TUBB1, COG2, PDCD1LG2, DOK1, VCF1, CNTN4, TTBK1, ANTXR1, SH3RF3, FANCL, PDE3A, MBOAT1, CALML5, RAB44, TXNDC9, SLC29A1, PSMA7, SLC35F5, STX16, SACK1B, GRHL1, VLDLR, QRSL1, FMN2, COX5B, ZC3H6, PLGLB2, C2orf78, PGC, EDEM1, FAM209A, RTN4, NFU1, CASS4, PIGF, CTTN, LYG2, EFHC1, MRPL19, CRACD, GTPBP2, RRM2, EPHX3, RAB11FIP5, ALG8, TSNAX, RNF103, CLASP1, GUCA1B, ERMP1, FSAF1, HBS1L, SLC9D1, PPP2R5D, ST6GAL2, TGFA, DESI2, TBCC, PTCD3, REP15, ACYP2, PIP5K1A, RBM17, MBOAT2, SHANK2, PSMD4, DYSF, ZFAND3, TGOLN2, BCL11A, SH2D6, SRD5A3, OR13G1, LYSMD1, AAMDC, RAB1A, SOWAHC, RPRD2, PDGFRA, CA14, IAPP, NTPCR, PPFIBP1, EXOC1, RPIA, RHAG, GGCX, EXOC8, RAD52, IRF2BP2, DISC1, SLC1A1, WNK1, IL1B, TET3, AUP1, C1orf56, MALL, PTCHD4, DAAM2, TPCN2, ARID5A, ERLEC1, NMU, ZBTB18, OR1C1, TSGA10, GTF2A1L, RSF1, C2orf68, MTR, RAB20, POGZ, CLDN11, OTX1, CRACDL, FAHD2A, B3GALNT2, SDK2, HOPX, CCDC91, EIF5A2, AQP11, RGPD8, POP4, ANKRD16, IL33, RGPD3, HORMAD1, KCMF1, SAYSD1, PRKCE, CHCHD5, KCTD20, ATP6V1E2, FAHD2B, SLC3A1, GCM1, ALDH8A1, SLC35F3, DRC8, CREG2, GSX2, TAF1B, RHOQ, TPRKB, POLE4, WDR64, IL37, POU3F3, DENND5B, DEK, TSLIG2, RPL7L1, LURAP1L, ATP6V1B1, PCYOX1, IL18R1, DNPH1, CAPRIN2, SF3A3, SMCO2, TMEM14A, IL38, TRAPPC12, RFX3, INTS4, THNSL2, ANKRD60, LRRIQ4, ALMS1, SLC9A4, TFCP2L1, DBI, TM2D3, MYNN, PTPN18, IL17F, FBXO9, NAT8, SULT1C4, NLGN1, POTEI, LSM14B, ADSS2, CNTNAP5, C6orf141, PRKCI, TXK, ASB3, FIP1L1, ATP6V1C2, WDR33, KLC4, GPR148, NAGK, PLGRKT, LRRC34, TRIM43, EDAR, FOXI3, TSPYL6, STAMBP, CYP26B1, ANKRD10, PCBP1, MMUT, MRPL35, MYC, MRPL14, VAMP8, MAP10, IMMT, SOX1, RYR2, SFT2D3, AARS2, LDHB, CIMIP1, FABP1, POTEF, TTL, MEA1, CHAC2, TFDP1, MDH1, SLC67A2, LMCD1, APCDD1L, CALML3, SMYD3, PLEK, TEX261, ASAP2, MITD1, C6orf89, CMPK2, FAM89A, MCL1, ITPR1, BOLA3, SEMA6C, MYO7A, ETAA1, TBC1D22B, RABL2A, ANKRD53, SAMD7, INPP4A, CEP68, ELMOD3, UNC50, PDCL3, GLIS3, TYRP1, GABPB2, TMEM217, E2F3, CERS3, MOB1A, TEX29, ING1, FGFR1OP2, FADD, INSL4, GNG4, MAP1LC3C, SRBD1, EMX1, AASDH, ABCC9, PDCL2, KCTD14, IGFBP7, PRADC1, LIMS2, OR14K1, TNIK, OPN5

Column: 41467_2021_26502_MOESM10_ESM.xlsx-B_-_ELMER_analysis_cpg-gene-GeneID
Caption: overlapped with ATAC-seq peaks with predicted target gene expression identified by ELMER41 (Supplementary Data **7**)  Supplementary Data 7
Genes (1580): STAP1, LMO4, NUP42, POLR3C, ERFE, NUCLEOLIN, C16orf95, NAB2, MELTF, SEMA3E, CCRL2, MTHFD1L, TASOR2, PHLPP1, USP21, KIF6, TIAM2, AGMO, NFASC, KCNN4, DAAM1, TIGD2, STAT4, KRTAP5-6, CTNND2, STK38L, IGF2, WNK2, ACSM6, TMEM132B, BLACAT1, DAZAP1, ATP13A5, CCNA1, CCR5, MRPL15, EPHA7, TBX5, COL1A2, PRKACB, CYRIB, SPEG, SINHCAF, TRIM15, VAMP5, SYNJ2BP, HLA-E, CNKSR3, TBC1D9, SNRPC, NET1, NNT, SLC35F6, VTCN1, CTPS1, CCDC14, LRP5, ESPL1, QPRT, LMCD1, BCL11A, KIF23, RRS1, RASAL1, SH2D6, ZHX1-C8orf76, SLC2A10, TXNDC11, GMPR2, TSPYL4, FANK1, DUSP9, COLGALT2, BAMBI, POLR1G, TSN, UBE3D, CHST3, ETNK2, RERE, SAMD15, CCDC102A, SVOPL, MSX2, ST3GAL4, TAFA4, SLCO1C1, GNLY, UBE2T, MCM6, CCL2, DAB2, TSNARE1, LRP12, PRSS16, TCF7L1, AGR2, RNF182, TMPRSS5, PIMREG, ADAMDEC1, CHRM3, PEMT, ADAMTS12, ARHGEF4, CDK16, PITRM1, HILPDA, CEACAM19, ZFP64, PRSS33, NFKBIZ, SRL, S1PR4, CEP15, CNIH1, BMERB1, BTN3A3, CDK18, GZMK, POU5F1, SULT1C3, PRPF3, AGO2, TARBP1, BUB1B, SOCS3, USP1, RAD21, RANBP1, C1orf74, CD300E, RNF213, CACHD1, RBM47, IGFBP4, BARHL2, CHRNA5, PRKCH, SEPTIN3, PAQR7, PRSS12, GASK1A, RNFT2, TLX1, CEBPG, LRAT, KIF2C, IL26, C21orf58, CCDC138, STK17A, AMOTL2, NCAPH, ARHGEF38, DBNDD2, MED30, ZNF454, NRBP2, LRIG1, ZHX3, SYN2, POP1, MTERF3, ZFTA, ETV4, PUF60, ZNF696, BYSL, CORO2B, MEIS3, PRDM16, ENTREP1, INTS13, GTPBP4, TASL, DDX60L, IL17RD, SLC38A11, TOMM5, MTMR2, RABGGTB, LGR6, IFNG, JRK, GNAZ, LRRFIP1, DIRAS1, EBF3, VGLL4, SOX4, F7, SLC10A7, IGSF23, TGFBR2, FGR, FOXI2, TAP1, UTP23, C1orf226, WDR46, ESYT3, ZMYND15, ADAMTS16, OCA2, TIMP2, GSTZ1, MFSD2A, SELENOP, TTC6, HCLS1, UTP25, ZBTB20, DCHS2, ARL8A, ARHGAP25, KCMF1, CYP3A5, REN, NOX4, AHNAK, KRT6B, MDC1, SERTAD4, SEL1L, TLCD3A, TOLLIP, NKX2-8, DRC9, EBF2, TMEM201, PLOD3, F10, TPO, LAD1, NCAN, MATN3, TIFA, TFAP4, TSC22D1, ZNF778, KDELR3, SAMD3, ANKLE2, MTNR1A, SC5D, CRABP1, OXGR1, MRS2, TRDMT1, H2AC12, DUSP12, CCDC150, BICD1, SHC4, CCDC186, TM6SF1, LY86, TRPS1, RPA1, IFIH1, ITGA9, DGLUCY, SAMD4B, CMSS1, MTARC2, CLGN, BZW1, NFE2, CHCHD3, RAP2C, TNFSF10, PTX3, ARHGEF19, FAM168B, SCNN1A, NUP160, SDC2, MGST2, LRRC8D, ZNF831, LCK, TMEM37, LTF, CHD1L, ACVR2A, ECI2, BTN3A1, AIF1L, IL36R, PBK, SLC39A9, GPSM2, ASB13, YARS1, EFNA5, CA6, WDR43, FOXL1, MAFB, ADGRF4, IFT38, DNAH7, RBM17, IL1R1, MOG, SLC12A3, PROM1, CKS1B, ZC3H12D, SERPINB1, ALX3, C1GALT1C1L, ELF5, GOLGA7, PRMT2, EVI2A, APBB1IP, PUS7, ATXN10, RBM34, GUCY1B1, SGMS1, HEATR1, BCAM, TXLNB, UCK2, VXN, DMXL1, HMGA1, PFDN2, GNA15, VASH2, ABCA13, LDLRAD3, SFPQ, ZBTB10, ANKS1A, IKZF1, LRCH2, CEP72, FBXL7, RUMY1, BDH1, ZNF519, TOPBP1, TC2N, SLA, PTPRN2, CAB39, PLCE1, MARCO, THBS2, SYNC, MORN3, ADAM32, PLAAT4, ZNF496, UTP4, LTO1, CHST6, ST6GALNAC5, NCAPD2, DST, CAPN12, USP36, SH3BP4, NCMAP, HASPIN, SRSF3, MDFI, REEP1, GABBR1, CCDC3, SLC22A16, SCGN, CD34, SMOC2, SFRP4, TMEM45B, TMEM81, RAB40B, UPF2, LDB2, CMTR1, KAT6B, MGST3, SLC12A2, MAPK15, TSR1, MASTL, IL15, MRPL14, LARP6, NLRC5, NHSL1, TAF5L, ZPLD1, C1orf174, HTRA4, LAMP5, POLR1E, DDX39A, CLNK, NSMF, PTPN14, HRK, NCEH1, FRS3, MRTO4, PACC1, UNC5A, ATXN1, PCCA, ABCC6, GTPBP2, SLC27A6, FBXO38, TFCP2L1, KRT23, MAGOH, RCCD1, HBQ1, RBM14, MTPAP, AFDN, ID4, FUT5, C22orf23, AGO3, SLC60A1, FZD4, MUC6, ANKRD7, USP47, ADAM28, ARHGAP35, DNAH14, APBA1, PIK3C2B, SPATA46, ZFHX4, FBLL1, ARHGAP22, CHERP, WDR3, IGF1R, SCD, SGCD, GNG11, FBXL22, GPR161, VCAN, SUCLG2, CEP89, SLC46A3, CERK, FGF9, OSR1, TFAP2B, ZDHHC13, DFFB, FILIP1L, ZNF251, CPA2, SPRED2, MCUR1, KCNMA1, LGALS9, SLC25A51, PLP1, TBR1, CHST15, NKX2-5, SMO, KANK1, GINS4, GZMA, TRIM9, RGS9, PLEKHB1, OR2H2, DCLK1, SERBP1, CDKAL1, KYNU, MMP16, KIAA0825, SYNM, CAPN8, EXO1, FOXC2, LACC1, RCN1, ABCG2, TMEM135, MRAP2, PROM2, RBM28, NUMBL, QRICH2, TRIM2, ACTN4, CRADD, PRPSAP1, CALML4, TVP23C, NPFFR1, POLR2F, EPHB1, ILF3, NOTCH1, NOS1AP, AOC3, EHD4, UGT8, YEATS2, NKX6-1, SCARB1, HAPLN3, RAD51AP1, TPX2, GNA14, SUSD4, SLC41A2, FRMD4B, KRT9, DESI2, MPZ, RHEB, C10orf90, C2CD4A, HNRNPLL, DNAJB12, C19orf38, MND1, GAREM2, WNT2, TM4SF1, SP100, CNIH4, HMOX1, AZGP1, ROPN1, FAM124B, ARHGEF10L, EIF3H, S100B, CDK2AP1, NFKBIE, PRDM1, SCN4B, FGFBP2, RBMS3, ABTB2, ZC3H3, NBEA, TMEM74, GTSE1, CCR1, COQ8A, ATP13A4, PUM3, AMACR, TOMM20, HMGN4, HIBADH, WRNIP1, KIRREL3, ABI3BP, NAT9, NRSN2, AP5M1, AGPAT4, CD82, C6orf15, PATL2, CELSR2, OBP2B, CADM1, DENND2D, RAVER2, MEX3A, FOXA1, CCR6, DPT, GPR3, MUC5B, ACTR3B, TDRD7, CARD11, FBXO41, EPAS1, AGTPBP1, RAD54L, MBOAT1, IFFO2, ABCA9, MTIF3, GPR37L1, MCCC2, HLA-DPA1, RRP15, ZFYVE16, RHOH, LSM14A, PRKDC, GEMIN4, DCBLD1, CEBPB, FNDC7, LFNG, MAP3K21, ADAT2, IL2, TINF2, UBQLN4, APH1A, VPS41, PSRC1, FOXC1, ABHD6, CENPF, ACP3, RUNDC1, DOK2, COL27A1, DEK, ADAM12, MAST1, SEMA3C, CIT, NEK2, SIRT5, PADI2, B4GALT2, VPS13C, POLR1C, PAX9, PGBD5, FOXP4, COLGALT1, APOL6, ZMYM4, STK38, PDIA2, GCH1, RNASEL, DEGS2, MSH2, SEH1L, EZH2, ETV3L, C16orf54, PGRMC2, PSAP, ABCA8, ABCA6, TNIK, PLA2G4E, DGCR8, SSTR1, DCLK2, CFAP251, SLC4A3, CCDC80, CCL11, TCF20, KRT16, COL11A2, LRP4, KLRG2, POLR1H, BRD9, RHOB, NUDCD1, PRTFDC1, IL24, MAML3, DNASE2B, PITPNB, ARL15, OAS2, PVR, FNIP2, KIF7, GRID1, HSPA4L, URB2, TBC1D31, TP53BP2, RRP1, CD36, PRELID3B, CSF3R, PLEKHA6, MYH10, RHCG, PCSK6, GABRG3, GRB14, IPO9, MSRB3, CAD, ZNF365, VEPH1, GTPBP8, ARHGEF2, APCDD1L, TRMT11, TMEM150A, AKAP1, HLA-DPB1, ZNF469, SCRG1, RAB20, HACD1, TOM1L2, BMAL2, TRMT1, SLC35D3, FOXI3, LRRC15, H6PD, FAM81A, TFPI2, PAPPA2, BRIP1, NCK2, MPV17L, FUCA1, GABRA5, HJURP, TCERG1L, SLC16A1, GTF2H4, C1QTNF2, CCNO, LRP6, YPEL1, SNX22, KAT2B, CIMIP2C, SMOC1, PIM1, PRDM11, UBXN8, NFATC1, ZBTB5, LBR, ZNF512, CASD1, HPGDS, UNK, PDE1C, RBM38, SLC1A7, TMEM98, HAUS5, HNMT, PKD2L1, LRFN2, GRP, EMX2, RXRB, CCDC152, HMCN1, OTOF, ETFDH, CCDC167, NXN, SQLE, DUSP7, FAT1, ARL10, PTDSS1, STAT1, FASLG, GREM2, RASGEF1C, ZC3H18, KCNH8, HLA-F, CEP55, MFGE8, FGFBP1, AHR, AUNIP, THBS4, COMMD2, IL10, MSLN, BAIAP2L2, SUPT7L, CDCA4, MRPL38, ATP5F1C, PRSS55, ZMIZ2, PFN2, ZNF618, USP49, CPB2, KALRN, MEOX2, TDRD15, SPN, FADS6, HSP90AB1, FOXK2, ANO4, KHK, TTC13, TLR3, E2F3, PODN, KCNK5, DACH1, HDAC2, ARHGEF26, ZDHHC8, SLFNL1, GAB2, GRIK4, ACADSB, DNAH17, CEP43, EMC2, LIN9, EIF2AK2, MYC, ERI3, NT5C3B, MCM4, CD109, AGTR1, KIF11, NUGGC, FOXP1, TTC4, SFRP1, TMEM52, CHI3L1, PLPP4, PRR18, RAE1, MYBPH, TOX3, COL8A1, EVA1A, TSPAN33, C2CD4B, DDR2, SNAP47, CYBRD1, BOC, QSOX2, ANO10, COX10, CNTLN, KCNQ4, CEP112, REEP3, TMEM17, PITPNC1, DAXX, DNAJC6, MTBP, ARHGAP10, HECW2, ATL2, KIAA1549L, CTBS, APLNR, MRPL37, KLHL21, TUBB, KRT222, ZNF74, RNF175, SFT2D2, AARD, COTL1, PENK, NMRK1, GAPT, SRSF4, NRTN, MRAS, CDKN1A, GFRA3, DSC2, OPTN, KHDC4, EPCAM, ZNF695, SCRIB, USP13, ERVMER34-1, NOL7, ELOVL4, GNRH1, RCC2, ADRB2, PLEKHA2, ETV6, TNFRSF9, CAGE1, FXYD6, LRRC2, HLA-DOA, PLXNA1, BIK, RGMA, EHBP1, BLVRA, SOX6, CHEK1, CMTM7, PELI1, ARHGEF10, MAML2, FRRS1L, JOSD1, ZNF532, FRMD5, EVC, FZD7, SAYSD1, DSTYK, PALLD, TMTC2, F9, BIRC5, C1QTNF3, GAPDH, JCAD, MYRF, AKR1D1, STMN1, NPM1, WDPCP, CCDC82, BUB1, CCDC77, GDI2, HS3ST5, AGPAT5, TDRD5, LOXL3, KIN, FAM120AOS, SOX9, ZNF7, CPA3, LEMD1, GPN1, LRRC14, EPB41L4A, ARTN, FZD9, CDC25A, APPL2, AXIN1, GALNT7, PAQR8, UBXN2A, TBC1D22B, LAMA4, UHRF1, POGK, TLE2, RARB, NFIX, SOX8, ACSL1, AK2, EXTL1, AHCTF1, FANCI, CAPNS2, UBE2G2, PRDM8, CYP27A1, GOLGA5, CCR2, ITGB3BP, MMP7, IRF2, ARHGAP26, PPIL1, HTR2B, SCUBE3, WDR35, CDC20, RCOR2, KRTCAP3, LNX2, PTP4A3, XPO5, MRPS21, ITGA1, CITED4, SCTR, PTPRC, DEDD, NFIC, NOB1, FAF1, CDT1, SLIT2, GRM6, HPCA, FBXO8, HAVCR2, IL21, CIART, SLC38A6, MLPH, DBF4B, KRT17, PLEKHG2, MLKL, EPHB3, SF3B3, SULT1C2, DYDC2, ODC1, TFDP1, ADORA2B, MCM3, PTMA, SMPDL3A, RYK, RPL7L1, SLC8A3, SETDB1, OAS3, PRSS23, GLI3, OBSCN, BAK1, GJC3, OSBPL3, ARRDC5, CD247, NDC80, ZFPM2, TLN2, PRPH, SVBP, C5AR2, ENKUR, TERF2, C16orf90, RBM8A, CDCA7L, DPYSL2, DACT1, TRAFD1, KDM2B, RNF150, SLC19A1, TRIP11, ACOX2, ALCAM, GPR19, FSCN1, ETV5, TAF11, AACS, ANKRA2, ANKRD30A, NOP2, CGAS, TDRD1, DSG3, NMUR1, TAP2, PLEKHD1, BHLHE40, EIF3E, SYN1, MYBL1, DMRT1, ELMOD2, TMBIM4, ADRA2A, RIPK3, ENO4, LHX9, STIM1, TOP1MT, PLEKHH2, ADAM11, COL9A3, FLT3, TIPRL, ORC1, EVI2B, SREBF1, FAM240C, KXD1, B4GALNT3, RCAN2, LY6E, MEX3B, MCIDAS, SH3RF1, AMD1, PKN1, HMGCLL1, COL22A1, CENPV, MMRN2, CCDC88A, SIX3, TARS2, ENPP1, EN1, EFNB2, CCL7, SLC30A5, RGS10, MCM2, RPRD1A, CDCA2, PRC1, ATAD2, RXFP3, CHRNA7, TENM4, LRFN4, PAX2, PSIP1, HIF1A, IKBKE, ERCC3, YPEL5, CDC42BPB, ECT2L, CBR4, COL12A1, IGF2BP2, LCTL, OAS1, PLA2G4F, TBCC, NPY, SERPINB9, E2F5, LAPTM4B, ANKRD11, DLGAP5, LIMCH1, TBX15, ACRV1, MTCH1, GOLGA6L9, SCG2, FLAD1, TIMP3, NALCN, NR2F1, SERPINB5, ITGB6, MMP20, FAM131C, CCNA2, TBX19, PAQR5, TRIM69, GJB6, ZC3HAV1L, PRUNE1, SEPSECS, DGAT2, PALM2AKAP2, IL7, SHANK1, RAB44, FAHD2A, HSPA12A, CCT5, CDK6, SF1, CFAP20, TRIM47, IL22RA1, COPS7B, MYL3, CTSL, SPRY1, TONSL, SHTN1, SEMA4F, ETV7, BRD4, PGC, C17orf100, TMCC2, ZNF184, TMEM158, WIPF3, PIAS1, TATDN1, RPF2, CHRAC1, ISG20L2, C3orf80, CCDC66, ZFPL1, ARB2A, SMPD3, MFSD6L, C1orf115, MYOM3, ESRRG, PTGES, JKAMP, SRGAP1, DOCK8, CADPS2, SLC39A11, FYB1, TMEM65, ITGA11, FHIP2A, SLC4A1AP, ENPP3, CLCN2, TESMIN, CDCA7, DDX18, NTN1, CDCA5, GTF3C2, PPP1R14C, TTLL2, ATP6V0E1, TRIL, RYR1, TENT4A, MYLIP, MARCHF3, XRCC2, JMJD4, SNX2, CPSF4L, SCP2, TTC9, SLC2A5, IL27RA, SRPK1, HSPBAP1, TUBA1A, SLC39A10, IRS2, RASL10B, TANC1, FAP, CCL8, SLC30A10, GPR88, ARHGAP21, PRB2, TRIM65, DGKI, GRM7, SOX13, CPSF1, CD164L2, MAP3K5, FAM174B, GPR12, ITK, ERF, AMN, RGR, TMEM231, HDGF, ZCCHC7, TMEM14A, S1PR1, NOP58, METTL4, FCHO2, NSMCE2, MLXIP, SMG5, ITPRID1, TTK, LMNB2, C10orf143, HMGA2, ST6GAL1, AGPAT1, ERGIC1, CMPK2, GATAD2A, ISYNA1, CXCL16, TMEM63C, GNL2, NUDT17, GLYATL1B, MGAT5, MEGF10, SYNJ2BP-COX16, PATZ1, SRSF5, RALB, TTC22, HYCC1, RASSF5, DHRS11, BLM, WNT6, ZBTB35, CDC25C, TROAP, PLXNA4, PRDM13, TLR5, PPM1J, FILIP1, NUAK1, CENPA, IL18RAP, ANTXR2, NDUFAF6, EDNRA, PDE4D, FHOD1, DSG2, ASPNAT, TSPAN13, ZIC4, CLEC14A, STOML2, OPRK1, SERINC5, NUDT4, REEP2, OTUD6B, DCAF5, SRF, FGF21, GJD4, RUNX1T1, ACTG1, KIFC1, RPS6KA5, AQP5, RLBP1, FAM216A, NTMT2, KRT24, RHBDF2, STON1, DSC3, NPTX2, CDH11, SEMA4G, CIBAR1, KIAA0040, TAFA3, LAPTM5, FNDC4, RASSF10, SNAI3, CAND2, CCN4, TSPAN15, IFRD1, BTLA, ETV1, GPCPD1, DBI, FCMR, P3H2, PALS2, UBE2Q1, COL6A3, CDC123, SACS, FANCE, DAND5, ATP6V0D2, PRRX1, GART, GSR, ELAVL1, TERT, ANKMY2, RPIA, PXYLP1, POPDC1, CC2D2A, ASPH, PLPP3, ZNF326, FGG, TTC8, CHST10, CDK19, NSG2, IQGAP3, TNNT2, RBMS1, YPEL2, DPH2, CHAF1B, GAL, BTN3A2, DLX4, ZNF157, EPHX4, TNFRSF21, DKK3, CDC50B, PTH1R, CCDC177, TICRR, IL12RB2, NPM3, GID4, DYNC1I1, CCDC149, MRPL48, SCOC, GRIFIN, CXCR6, WDR4, NPNT, RNF207, TBC1D1, SLC18A2, IRX1, CRYL1, SOCS5, MCM7, KIF18B, RNF8, SLCO1B3-SLCO1B7, NUDT5, BNIP3L, TWNK, PRKCA, TGFB3, KLHDC8A, PHYHIPL, THNSL1, ZCCHC14, EBNA1BP2, GPR173, CLIP2, SNRPA1, GCOM1, CYP39A1, DAPP1, TLX3, PLA2R1, ALOX15, TRIT1, IL33R, USP6NL, EPRS1, CLCN4, SUPT3H, FTMT, PGS1, KLC3, FABP5, SYNCRIP, PGPEP1L, KIF14, RRP1B, NAT10, SERTM1, FBN1, OTX1, UBALD2, VAMP8, PTK7, NKAIN2, PKP1, SMYD2, ITPR2, SMYD1, SLC41A1, DEPDC7, LARP4B, KIAA1217, GPX7, ABLIM3, C5orf34, SRBD1, POLDIP3, HIF1AN, ADGRF5, ZFYVE1, C1QL4, NIFK, MTSS2, CYSLTR2, FMO1, MIA, IPO5, FAM24B, ING4, STOX2, LPAR6, GLYATL1, ADGRF3, DNMT3A, DYRK3, MRPS10, SLC25A27, TSPYL5, GRAMD2B, PKIB, B2M, EOMES, SOCS2, NMT2, WWTR1, NUF2, CCDC185, MECR, PRLH, RAD54B, PTPRG, ITGB8, RMP64, PPFIA4, BMP8B, NT5DC2, COBLL1, DHX32, DLGAP4, FANCA, LRP8, PLEKHG6, ZIC1, IL17RB, YBX1, TTLL4, FUT1, PIK3R1, CRTAM, DUSP5, PARD3B, FBN3, CYP27C1, HDC, SLC22A23, IL1RN, ZNF703, SMIM13, RAX, RIOK1, DLL3, ENPP6, FASN, MB, ETV3, ECE1, ITGA8, DPP4, ENPEP, CD96, RYR3, ZNF76, LGALSL, TRIP13, HDAC4, RARG, KIF3C, ARHGAP32
